Paper: PMC11330954
Gene lists read by software from the paper's tables and supplementary files (Rummagene). Names were converted to human gene symbols, whatever the organism studied; row order is not kept.

Column: 12672_2024_Article_1227.nxml-Table_1-Gene_name
Genes (19): TRPV5, GAPDH, TRPV6, TRPC4, TRPM5, TRPM2, TRPA1, TRPV1, TRPM6, TRPC7, TRPM7, TRPC3, TRPM3, TRPM4, TRPC6, TRPC5, TRPV3, TRPC1, TRPV4
